Paper: PMC12288895
Source: Rummagene, which extracts columns of genes from supplementary tables. Genes are given as human symbols even where the study used another organism, and not in the table's order.

Column: jciinsight-10-187904-s107.xlsx-Sheet1-Unnamed_0
Genes (1063): TBC1D17, VLDLR, PPDPF, MCF2L2, NOB1, PLLP, TUBA4A, DENND2B, EIF5A, IFI6, USH2A, NWD1, CARM1, FOXK1, PDGFA, TMEM135, STIMATE, NAT2, ADISSP, ENPEP, USP10, FBXW4, MYO7A, RPL32, RPL12, RPS6, GCHFR, CD164L2, CIZ1, TOMM20, SMS, TFPT, TMEM212, MRE11, GPAA1, SORBS1, CDKL2, NBEA, CLIC6, WLS, CHD1L, CNTN5, CATSPERT, C1orf141, TXNIP, ST6GALNAC6, PRICKLE2, BBLN, CEL, ILK, NDST3, ACBD7, TCN2, GRB7, WARS1, EIF3K, TRAPPC8, RPL39, IFI44L, ATP6V0A4, POLR1D, ANKRD53, GOLGA8H, PCYT1B, LMAN2L, KRT8, PTMA, RABGAP1L, C22orf42, MRPS18A, DMAC2, CFAP92, ANKRD18A, PDE9A, ABCA4, SUMO3, TUBB, EXOSC5, MYEOV, FAM81A, MCM7, DNAAF10, EEF1D, RPLP1, SAMHD1, EIF4A2, MUC13, PPP1CA, RHOBTB2, IL27RA, FAM47E, KAZN, PIM1, PROS1, BTBD2, GBE1, NAA10, XPC, CUX2, COX4I1, BAG2, DIO1, EIF3F, MLXIP, NPM1, DNAI3, NOP53, PPM1M, AKR1B10, AFDN, YBX3, LMLN, TMEM222, USF2, FAM181A, RPS14, SLC16A14, LY75, PHKA1, NFASC, ASTN2, GTF2I, FGGY, MAP1B, UBALD1, TMEM131, GRHPR, PIK3CD, MRPS27, MUC12, IFI27, NUDT15, S100A8, CCL28, CFAP251, BTBD6, LXN, MATK, PTPN2, GLRB, RHBDF1, FUT1, RAB34, FRG1, IFT57, TBCC, LPAR3, APTX, DNAJC9, NBN, CD302, RAB6B, RSL1D1, KIAA0586, CSPP1, MORN2, CCL15, DZIP3, STAR, TEAD3, HSPBAP1, RHEBL1, CALML4, TP53BP1, NMNAT1, RACK1, ATG4A, AK9, UGT1A6, ERLN, EFNA1, GLYATL1, MSI2, GPD1, SLC2A4RG, CFAP161, ENPP3, TENM4, ASS1, SREBF1, FOCAD, ZNF524, DRAP1, KDM4A, RHOG, STAU1, RPL30, PCNX4, BBS5, CDKL1, HSPA4L, RPL13, RTL5, CTXND2, RPS6KA4, ELMO3, ERICH5, DNM3, NHERF1, SMARCD2, GPC4, C11orf68, UBAP2, SKP2, SMIM34, HMGN2, WDR55, PGAP3, RPS17, CEBPD, MCM5, ARHGEF16, RPL19, NR1H2, ETFBKMT, SNX29, CNTF, SMIM8, PEF1, TMEM101, TYSND1, TTLL7, MZT2B, HNRNPA1, PTPRU, LOC107983987, STOML3, CCND3, ZNF391, TLCD2, IFT70B, SEC11A, BSND, KLK7, GAS1, UBXN1, TRIM11, VCAN, MYCL, ARL2, FIBCD1, PHTF1, PLP2, CORO2B, SUGT1, GRM5, FREM2, TOE1, TCF7, CRTAP, EEF2KMT, ZNF16, SLC39A13, DNAJC4, PPP4R4, CFAP95, FHL1, FADS2, ZNF277, TEX264, EEF1G, NACA, RPL23, GSE1, RPL36, MCOLN1, PRDM5, MIF4GD, RPL23A, ZNF689, SH3BGR, P3H3, CCDC134, RPL10A, HMGA2, HLTF, CNGA4, TMEM185B, RPL29, POMGNT1, RNF227, EVI2A, RAB12, ABHD12, ANKS1A, MEP1A, UBALD2, DTD1, PAIP2B, SIAH3, SYNM, TBC1D31, RLN2, DPH5, TRIR, ARL3, ORAI2, LRFN4, FBXW5, CLN6, MAP1A, RPS24, ADGRB2, ECRG4, FBXO46, ATP2A3, PTCD3, USP2, GRAMD1B, CD24, LTBR, STX5, EIF3D, TIMP4, AGPAT4, GAS7, RPS28, TXLNB, IGF2BP3, ST8SIA1, NAA35, VNN2, LIMS1, NELFB, ACSS1, GNPTG, SKA2, RWDD1, SLC7A6, HNRNPAB, CDIPT, RHEB, NABP2, TRIM55, PKIB, BLVRA, SUSD2, IFITM1, OR52N2, BTN2A2, IPO11, GCLC, PANK2, ATAT1, TMEM35B, CACNA1E, KLHL6, HAUS8, MYLK, RCC1, ICA1L, NTMT1, APH1A, BTF3, NENF, CHTF8, DBI, NAP1L1, WIPI2, FAM89B, IPO5, RHOJ, ZNF496, RALGPS1, CD96, MIA, LAMTOR1, KLHDC7A, NUAK1, BDH2, C14orf93, HES4, LGALS9C, RPS19, LRRFIP1, MYLK3, DDAH1, NXF3, EMD, ELMOD1, PCDHB1, TARS1, RPL7, RPS9, RPL26, ZNF358, REM1, NEUROD2, AHCTF1, GUCY2F, NUDCD3, ARF5, KLHL7, ZNF669, IDH2, CDK20, TM7SF2, TMEM9B, TSR3, VWA7, RPS27A, ETHE1, AKAP9, AK7, KIF4A, AUP1, NMNAT2, ZNF581, MAFF, PHEX, JHY, C6, LRRC34, PHB2, SUDS3, DIMT1, PRMT8, SAT1, ATP5F1D, PECR, ZNF350, AKR1C4, RPLP0, TPGS2, BCAT1, MT2A, RPL5, ZNF471, WDR47, BAG1, TMEM131L, KIF3B, REEP4, SLC1A2, PFKL, ATP2A2, DNAI7, PDE1C, PLAAT2, EEF1A1, LYSMD2, C7orf78, NUDT22, MYH6, RPL35A, ARMH2, RPGRIP1L, ABCA12, DHPS, LOC102724594, SCG3, OMG, HHLA2, CFAP300, ACAA1, BNIPL, MCM9, SLC27A4, LAP3, VAMP7, BBOF1, RPL4, CRISP2, QARS1, PRH2, KLF11, WDPCP, C1orf122, RPSA, DYRK3, TNFSF12, CHST6, GSTO2, HDAC1, WTIP, SHQ1, IGBP1, FTO, TUSC1, EPS8L1, SMYD5, TSC22D1, ATOH8, TMEM18, SYAP1, RANBP9, FBL, HECTD1, ATP2B4, CHORDC1, PPM1H, AMPH, RGS6, GABARAP, HMGN5, HHAT, RPS2, EGLN3, WDR83OS, RPLP2, CFAP97D2, SLC15A1, FASTKD5, CHST12, MPHOSPH9, HDC, VAMP2, NID2, DMD, CCDC43, RABGGTA, XPOT, OXA1L, NPEPPS, ZFPM1, LDLRAD1, CTDSP1, CNTNAP3B, PCSK9, HDAC5, PAMR1, C14orf132, PPIA, ID2, IMPDH2, ZMYND12, EIF3G, KLC2, HACD4, SNORC, FLRT3, EIF3M, SH3BGRL, ERP29, PIM3, ARHGEF17, EIF4G3, CAB39L, RPL21, NDUFA10, ORC4, TMEM238, RGS22, SMC6, SPAG5, CCL2, EIF3C, IQGAP2, CNBP, CHRNA10, CCDC107, TTLL5, VPS13B, ABTB1, FMNL3, ZDHHC8, PABPC1, FBLN7, EEF2, EDF1, IL19, HNF1B, SYT5, QPRT, PDZRN3, CGN, YPEL3, ITPK1, UQCRH, NDUFS8, CCDC50, REPIN1, UGDH, CKAP5, EVA1C, OAZ3, NR4A3, H1-10, RPS12, SLC6A6, RPL15, PAX1, COL21A1, RPL27A, RPS20, RPS8, MRLN, TBCEL, CAPN12, MTF1, CCDC85B, CCDC28A, GNMT, CCNI, PROB1, CNNM3, HMGB2, CASC3, RAB37, RPL37, ANKRD42, DYNC2LI1, WDR45, IFT74, CCDC60, BBS9, EFHD1, IPCEF1, RPL38, POLQ, SLTM, RHCG, CENPS, IPO13, PNP, HIBCH, PFDN2, MELTF, DNAL1, PODNL1, TLE5, TUBA1C, SNX2, CBX7, UBR5, RPS21, UBA52, ECM2, CITED4, C16orf54, CDH24, RBM3, SIX5, NME7, CDKN1C, DCBLD2, LOXL4, PRKACB, APH1B, GSTA3, SLIT1, GAPVD1, TESK1, LSS, UBR1, MAD2L2, RNF167, SPRYD3, RPL3, PTH2R, SAMD9L, TPRA1, C6orf163, UQCRB, APRT, PGLS, MPV17L2, ABCD3, TMEM109, POLR1E, APOLD1, E2F1, KAT8, EIF3H, CEP250, KRTCAP2, TTC39A, FAM187A, TMC3, RPL34, TSPAN17, PARP9, ARRDC2, PHF1, ARHGEF28, PCBP2, DCTD, BACC1, PRB2, SNAI3, POGLUT1, SLC28A3, SQLE, CYP24A1, INHBC, CRTC2, LRP3, SMYD4, REEP1, PARVA, FRAT1, NFX1, BCKDHA, PRKCE, RPL14, TULP3, GLUD1, SLC36A4, SCG5, METTL26, GRK3, COMMD4, STAP1, ALDH1A1, CRYBG3, MGAT5, CTSD, ALPK3, SOAT1, YIF1A, GMPR, PSMG2, DISC1, SPRR2F, RPL13A, HCN4, RPL17, GPS2, ATP6V1D, USP18, TUBA1B, MGST3, RYK, CX3CL1, FBXL2, CD19, BFSP1, RPL10, APOL1, PPP2R1B, SLC18B1, MTSS1, DCDC1, HTT, CCNB1IP1, EXOSC1, EIF3L, CASP10, RTCA, NHSL2, COBL, HMGA1, ACD, TREH, PRR5, RNFT2, TLR6, RHOC, ACSL1, CLU, WNT3, TPST1, BLTP3B, SIGMAR1, NAPRT, H6PD, IQCK, ANTKMT, FAU, DTNA, SPSB3, APOO, CENPB, UBIAD1, HEATR5A, RPL41, MMP24, HEATR5B, SYF2, GBP6, OVCA2, DNER, GDA, VPS51, CDC42EP3, VPS4A, NCK2, F5, WDR26, GRK2, TRIM65, GALNT16, ULBP3, TDRD7, ACAT1, KIAA2012, WDR49, HNF1A, PRKCSH, ZNF331, WRN, SPATA17, H2AZ1, GLYATL2, TSPAN11, NME2, SRD5A2, IQUB, ABHD14B, SPRR2D, GLRX5, ADIRF, C6orf141, FSBP, FGFRL1, RORB, GLRA2, RPS13, PPP1R14C, SLC5A9, PPP1R14B, RPS3, RPL36A, LSM4, DCDC2, ASB9, RAET1E, PPID, AHCY, KCNE1, GYS1, HGD, RPS4X, CABYR, TACSTD2, GAS2L1, FRAT2, CLMB, MCRIP1, NAPA, C1QTNF4, SMIM10L1, MLST8, PIK3AP1, AIP, CLCNKB, RPS10, RALY, IFIT3, CDC14B, NCALD, RPS27, UNC119B, MAP2K6, RETREG2, GK5, IFIT1, RCE1, JUNB, SPAG1, EPB41L4B, KALRN, EGF, RET, KLB, NCAPH2, PRRT3, CCDC92, FNDC10, DLGAP1, FMO5, RPL22, CEP70, MRPL45, EMC8, UQCRC2, RPS23, ACACB, MYPN, ZMYND15, BAIAP2L1, RPS15A, RPS11, TPT1, SLC25A5, SETX, TOMM7, MTSS2, PTPN18, TEX26, VDAC2, EFCAB5, MACROH2A2, MLLT6, DCAF5, TNIP1, MYO5B, PHF8, GRAMD2A, TMEM54, UBC, SRP54, ACKR4, FAM131A, CWC27, APOD, RRAS, NLE1, CLCN7, LOC102723475, GRAMD1C, TBC1D8, JADE2, MAPK10, TYMS, FADS3, DAP3, IMPG2, PAXX, TMEM147, CTDSP2, ZMYM3, LRGUK, BRCA1, DNAJA4, EIF4B, GIPC2, SLITRK6, JPH3, CNTNAP3, GPM6B, SAMD15, CDCA4, ZNF395, RPL31, PIK3R3, EFHC2, SRRM4, NQO1, RPL18A, PTDSS1, MECR, CRACDL, ZNF106, SUSD1, LIG3, RPL8, MAGI2, TRAF7, PCIF1, CAMSAP1, IFI44, BDH1, RPL24, RPS25, DNAH3, ANP32B, MSH3, CERS2, ARMCX1, IFT81, KLHDC8A, CNPY3, BBOX1, RUNDC1, B3GAT3, PDE7B, MGAT4B, MROH9, UEVLD, CAP2, VKORC1, SLC12A9, RALGAPA2, RPS16, RPL6, RNF6, LAMA1, RAD23A, RPL18, RPS29, MMRN1, GDAP1, NR1D1, MSI1, OLA1, TP53AIP1, SGTA, INSC, CCSAP, NFATC2, ACAD11, CEP162, SMAD7, HDAC7, BMF, SYN2, RPL28, RPL7A, MAF1, CBLC, MRPS2, PEMT, SLC25A11, AHSA1, PIPOX, TMEM116, RPS15, IFT56, GPR108, CRLF1, MAPK8IP1, GPX4, SCN4B, ABAT, IFT70A, VIL1, COL28A1, DENND4B, CNIH3, HNRNPA1L3, FBXO11, TMPRSS3, ZNF475, USP32, HTR2B, SPRY2, ANK2, VPS45, WDR77, TCEANC2, MPST, IGF2BP2, HIBADH, ARHGAP30, R3HDM2, CDKN1B, PI16, ENPP2, ANKEF1, RASSF9, VNN1, CBS, AXL, IGFBP4, HEATR9, BMP2, KCNN1, KCTD1, DEFB4A, ID1, BCL7C, NECAB3, UBN1, TSSC4, CFAP263, PABPC4, CHRNA9, FAAP20, CTSZ, HSD17B10, TAF10, EIF2A, RPL37A, SSR2, FOXQ1, ACACA, ADORA2B, IFI30, UCP2, FHOD1, IL13RA2, RPL11

Column: jciinsight-10-187904-s107.xlsx-Sheet1-Unnamed_1
Genes (1058): MLLT6, BAG2, ID2, PFKL, CRACDL, PAXX, FAM81A, RAET1E, ACKR4, TBC1D17, ATAT1, CFAP97D2, CSPP1, OVCA2, RPS17, ZNF395, TULP3, CNPY3, R3HDM2, NQO1, GCHFR, TUBA4A, BBS5, TCN2, TMEM131L, NPEPPS, GPS2, ZNF581, RPL39, ATP2A2, PPIA, SLC16A14, SMYD4, BDH2, CHST6, LAP3, EIF3C, GMPR, RPL12, TOMM20, NHSL2, IMPG2, UBC, SNORC, JUNB, FBL, ETHE1, UEVLD, IQCK, FAM47E, CEP70, KLHL6, ARMH2, BMP2, ARRDC2, PABPC1, RPL8, RCE1, CITED4, UBALD2, HMGN5, FASTKD5, CRTC2, CNTF, DRAP1, SUSD1, FRAT1, LRP3, RAB12, ZNF350, SIX5, HMGB2, FLRT3, CHRNA10, USP18, TSPAN11, CBS, BBLN, TUBB, GALNT16, ENPP2, BNIPL, ANP32B, TEAD3, VWA7, FBXO11, RGS22, KRT8, UBN1, CDC14B, LOC102724594, FAM187A, ARHGAP30, BDH1, RPL10, SNX29, GPR108, IDH2, PARP9, H1-10, CWC27, EPS8L1, TSC22D1, PARVA, MYO5B, ZNF16, RPL37A, ACACA, BAIAP2L1, SREBF1, SAMHD1, KDM4A, IGF2BP2, PAMR1, GRAMD1B, ZNF331, C1orf141, PPP2R1B, ACACB, EPB41L4B, CNTNAP3, FHL1, C22orf42, METTL26, IQUB, GSTA3, TMEM9B, MIF4GD, GLYATL2, SYAP1, RGS6, CNGA4, ZNF106, DCDC1, TNIP1, RPL3, BCKDHA, HNRNPA1L3, SAMD15, ABCA12, RPL31, TMEM109, NXF3, RTCA, RPS14, MGST3, GLRX5, RPL4, DNAAF10, BTBD6, PPP4R4, PRB2, RUNDC1, RETREG2, SPRY2, CALML4, MCRIP1, RPL21, DNAJC4, ZFPM1, FAM89B, SNAI3, BCAT1, CD164L2, CNBP, MYO7A, NENF, WDR83OS, RAB34, SUSD2, HTR2B, FOCAD, DDAH1, TBC1D8, CCDC50, ULBP3, FIBCD1, GCLC, PTCD3, EIF3K, DIO1, CFAP251, RNF6, GAS2L1, CNTNAP3B, EFHC2, PI16, DNAJA4, EEF2, CASC3, ZNF277, STOML3, INHBC, RHBDF1, PPM1M, CRISP2, COMMD4, PRRT3, PHTF1, DEFB4A, SPRR2F, NR1D1, RPS15, ORC4, RPSA, MAP1A, ZNF496, XPOT, TMPRSS3, CDKL2, SRD5A2, SGTA, RORB, ADORA2B, PHEX, GABARAP, IFT70A, LGALS9C, MUC13, RPS20, CRYBG3, C14orf93, MRPS27, DIMT1, IPO13, SLIT1, FAM181A, GLRB, WDR26, ARHGEF16, RPL26, NCK2, MATK, CEBPD, PROS1, LMLN, SH3BGR, RYK, NCALD, EIF3D, PNP, FAM131A, STX5, PCBP2, RPL6, KLK7, CTDSP1, WTIP, POMGNT1, CNIH3, RPS27A, TPT1, H6PD, DCDC2, CLN6, RPS13, ARF5, RTL5, GRK2, NUAK1, LRRFIP1, HEATR9, HECTD1, LYSMD2, ARL3, CNNM3, TMEM222, EIF3L, CEP162, SMIM8, RPL7, C6, UNC119B, TM7SF2, RPL38, CCNI, FUT1, NBEA, RPL36A, APH1B, NBN, KLF11, STAR, EEF1D, NFX1, NAT2, TMEM238, CHD1L, PODNL1, GPAA1, GRM5, HMGN2, MSI2, CDH24, HNF1B, VAMP7, EXOSC5, LAMTOR1, PDE9A, FHOD1, ERICH5, BAG1, SOAT1, TSSC4, AKAP9, TLE5, TRAPPC8, TAF10, MAPK8IP1, IGBP1, DCBLD2, SLC25A11, DZIP3, CDK20, SYNM, SIAH3, BTBD2, FMNL3, PPDPF, GK5, NMNAT2, CDKN1B, APRT, CRLF1, RABGAP1L, HNF1A, EIF4G3, CCL28, KIF4A, RRAS, VNN2, RLN2, CEL, YIF1A, RPL13, RET, EEF1G, QPRT, FBXW4, PTPN2, MGAT5, ACD, PAIP2B, NMNAT1, EIF3H, FBLN7, CAP2, GPM6B, HSD17B10, CCSAP, RPL24, SETX, PHF8, CX3CL1, NAPA, BBOX1, USH2A, BLVRA, RASSF9, USP10, KLC2, BACC1, VPS45, SCG3, FRG1, GLYATL1, WIPI2, GSE1, APOO, GPC4, CGN, BMF, MRPS18A, AMPH, PIK3AP1, NME2, GPD1, TYSND1, ZNF669, FOXK1, TMEM116, SYT5, PRH2, SCN4B, CEP250, TTLL5, RCC1, C6orf163, MAD2L2, PCDHB1, DNAI3, LY75, SNX2, ILK, JHY, FADS3, HEATR5A, IFIT3, TSPAN17, RANBP9, PCNX4, APH1A, EMC8, TDRD7, GBP6, ARHGEF28, PHF1, YBX3, CENPS, PTH2R, GPX4, SPAG5, KLB, CFAP263, PCIF1, KLHL7, TXNIP, DMD, MORN2, RHOC, PHB2, TCEANC2, PHKA1, MYH6, CHST12, UGT1A6, TUSC1, GNPTG, IFI44L, DBI, KCNN1, AHSA1, HCN4, SCG5, NAP1L1, UBIAD1, PRMT8, CCND3, SLC28A3, LDLRAD1, ECRG4, CDKL1, GAPVD1, OLA1, JADE2, BSND, ATG4A, RPS25, NAPRT, TFPT, IFT81, LIMS1, MCF2L2, EIF4B, CCNB1IP1, RPL15, PDGFA, HEATR5B, BLTP3B, WDR45, CD302, SEC11A, PANO1, IL27RA, RPS6, ORAI2, AKR1C4, IGFBP4, RPL28, TBCEL, ANK2, AHCTF1, ETFBKMT, ZMYND15, ZMYM3, AK7, GLRA2, C16orf54, CHRNA9, HSPA4L, CKAP5, MYLK3, PTMA, DMAC2, BBS9, PLP2, MZT2B, TMEM101, GUCY2F, BFSP1, SUDS3, CHORDC1, MCM7, UBR5, P3H3, TMEM18, NUDCD3, GYS1, TRIM11, RPS8, DTD1, PROB1, FREM2, APTX, FADS2, IPO5, AGPAT4, FGFRL1, CCL2, MSI1, CFAP95, FBXL2, GLUD1, CABYR, SRRM4, MPV17L2, TESK1, H2AZ1, EMD, LRGUK, RALGAPA2, TTLL7, JPH3, COL28A1, ATP6V1D, SKA2, PPP1R14C, FGGY, LRFN4, TPRA1, REEP4, WARS1, EFNA1, MROH9, NUDT22, ADIRF, TSR3, IMPDH2, CHTF8, MPST, DENND4B, LSS, NME7, ASB9, TTC39A, RPLP1, LAMA1, UBAP2, LTBR, HAUS8, TBC1D31, FAAP20, VCAN, GOLGA8H, POLR1D, RNF167, SYF2, CBLC, ELMO3, ATP2A3, TMEM147, VPS4A, EIF5A, RPS29, SPSB3, TLR6, RPS28, MEP1A, REM1, RPL7A, ANKS1A, REEP1, PPP1CA, GDAP1, EGF, PSMG2, MYLK, ZMYND12, ASTN2, PPID, CYP24A1, NR1H2, MECR, HDC, MGAT4B, ACAD11, RPGRIP1L, KALRN, FOXQ1, FBXW5, USP32, PDE7B, FMO5, HMGA2, DLGAP1, COBL, EDF1, HGD, ALDH1A1, MTSS1, MIA, AIP, EEF2KMT, CLIC6, WNT3, DCTD, SLC39A13, DHPS, ATP5F1D, RPS21, PRKCSH, TUBA1B, NABP2, HLTF, CERS2, HDAC7, MMRN1, NFASC, DAP3, B3GAT3, TMEM135, CFAP300, RPL19, ANKRD18A, MAGI2, NCAPH2, MCM5, RPS2, WDR55, CLMB, RHOG, POLR1E, CFAP92, AKR1B10, KAT8, SMC6, NAA10, GIPC2, NUDT15, ITPK1, RPS10, CLU, CCDC92, E2F1, ABHD12, NOB1, NWD1, IFITM1, ERLN, PABPC4, RSL1D1, RPLP2, ACAA1, AK9, FRAT2, DNAH3, TMEM54, MAP2K6, PFDN2, IFI27, TEX26, AXL, AUP1, CAMSAP1, EIF3M, CATSPERT, SH3BGRL, MAF1, CAPN12, ZNF358, SUMO3, HHAT, RPS24, CDIPT, ATP6V0A4, PANK2, IFT57, RPL34, HHLA2, BTN2A2, LSM4, TRIM55, RPS15A, SLC15A1, CLCN7, SMS, MUC12, EIF3F, STAU1, TMEM185B, OMG, SMAD7, PRKACB, NACA, UGDH, FBXO46, NHERF1, ZNF471, KLHDC7A, PPP1R14B, WDR47, STIMATE, ST6GALNAC6, KIF3B, HDAC5, IFIT1, KCTD1, XPC, TYMS, UCP2, HMGA1, TMC3, CDKN1C, PTDSS1, RPL11, RPS27, POLQ, VPS51, NAA35, DNM3, PIPOX, ACAT1, ABCD3, RPS3, CCDC60, RPL32, CCDC28A, DNAL1, SLC18B1, SLTM, SMIM10L1, RABGGTA, RPS16, TACSTD2, CTDSP2, C14orf132, GRAMD2A, UBA52, EGLN3, NR4A3, ABHD14B, HACD4, PRICKLE2, TUBA1C, CLCNKB, VLDLR, GRB7, OR52N2, FNDC10, LIG3, RPL41, RPL13A, GNMT, SPAG1, NFATC2, EEF1A1, TBCC, CASP10, RPL18A, BCL7C, TXLNB, NPM1, MCOLN1, TEX264, SMYD5, ABCA4, HIBCH, F5, LPAR3, EFCAB5, SMARCD2, C11orf68, PIM3, INSC, SSR2, WLS, RPLP0, PLLP, RPL37, IFT74, BBOF1, PIM1, PECR, VIL1, S100A8, RPL23A, MCM9, TENM4, CAB39L, LRRC34, HSPBAP1, SLC1A2, DNER, DYRK3, ACSS1, DNAJC9, CORO2B, USF2, CBX7, MTF1, SYN2, MYCL, RHEB, DNAI7, RPL18, GRAMD1C, RPS9, RPL27A, RPL29, ANKEF1, WRN, MAP1B, ST8SIA1, CTSD, SMIM34, SRP54, ZDHHC8, PEF1, RHOBTB2, VDAC2, EIF4A2, RPS4X, PPM1H, MSH3, CENPB, ASS1, ADGRB2, ARHGEF17, MRLN, IQGAP2, RAD23A, TLCD2, SLITRK6, PDZRN3, ATP2B4, IL19, MT2A, CFAP161, WDPCP, KIAA0586, TOE1, HES4, C1QTNF4, REPIN1, ATOH8, FAU, NID2, PEMT, IFI6, RHEBL1, ARL2, PTPN18, CDCA4, NECAB3, IGF2BP3, COL21A1, BRCA1, SLC25A5, RPL36, CCDC107, STAP1, ECM2, ELMOD1, MELTF, ABTB1, ALPK3, NDST3, CCDC134, TMEM212, RPL35A, ANKRD42, MTSS2, CCL15, CUX2, DENND2B, LXN, SPRR2D, CIZ1, KIAA2012, RPL14, RNF227, LMAN2L, PRR5, VAMP2, ARMCX1, RNFT2, RWDD1, KAZN, HNRNPA1, MYPN, EIF2A, NTMT1, GTF2I, VPS13B, CARM1, UBALD1, VNN1, EVA1C, AHCY, GRK3, APOD, TRIR, HTT, RAB6B, AFDN, C6orf141, KCNE1, ZNF391, MLST8, TPGS2, SIGMAR1, SLC12A9, SLC6A6, C1orf122, TRAF7, NELFB, SUGT1, YPEL3, RBM3, OAZ3, EXOSC1, APOLD1, CRTAP, UQCRB, RPS12, TOMM7, ZNF689, IPCEF1, NLE1, MRE11, ABAT, MPHOSPH9, RPL17, DYNC2LI1, ID1, KLHDC8A, MACROH2A2, RACK1, OXA1L, IPO11, NDUFA10, CD96, TPST1, CTSZ, MRPS2, CCDC43, EIF3G, WDR77, GSTO2, SKP2, HDAC1, UQCRC2, RPL30, COX4I1, TMEM35B, LOC102723475, ENPEP, CNTN5, IFT56, WDR49, DCAF5, GDA, TIMP4, RAB37, BTF3, RALGPS1, FTO, CD24, GAS7, RPS6KA4, TREH, PCSK9, PKIB, DTNA, PIK3R3, CACNA1E, GRHPR, MAPK10, LOXL4, ERP29, ICA1L, UBXN1, IFI30, CD19, PRDM5, SLC2A4RG, HIBADH, USP2, CTXND2, ZNF524, RPL22, DISC1, EVI2A, POGLUT1, PAX1, UQCRH, MAFF, HNRNPAB, SPATA17, FSBP, SPRYD3, MRPL45, SAT1, KRTCAP2, ENPP3, MLXIP, SLC36A4, ACBD7, UBR1, DPH5, PIK3CD, TNFSF12, PLAAT2, RPL10A, ANKRD53, RALY, IFI44, PDE1C, TP53BP1, SHQ1, SORBS1, ANTKMT, ACSL1, TRIM65, NEUROD2, RPS19, MYEOV, NOP53, TMEM131, EFHD1, RPL5, RHCG, RHOJ, RPL23, SAMD9L, CDC42EP3, PCYT1B, SLC5A9, TARS1, CCDC85B, PRKCE, LOC107983987, MMP24, TCF7, APOL1, SLC27A4, TP53AIP1, PGAP3, SQLE, ADISSP, NDUFS8, RPS11, VKORC1, PTPRU, IL13RA2, RPS23, GBE1, GAS1

Column: jciinsight-10-187904-s108.xlsx-GO_Biological_Process_2023_tabl-Genes
Genes (18): MYPN, ENPP2, HTR2B, CACNA1E, RGS6, PDZRN3, QPRT, CEL, MUC13, VIL1, KCNN1, RHOJ, GOLGA8H, SRRM4, DEFB4A, MMRN1, F5, MYH6
